Paper: PMC10764694
Gene lists read by software from the paper's tables and supplementary files (Rummagene). Names were converted to human gene symbols, whatever the organism studied; row order is not kept.

Column: 13568_2023_Article_1657.nxml--Target_gene
Caption: We assessed the gene expression of the genes (Table **3**)  The genes characterizes and their roles assessed in this studySAA1REG3AREG3GAKT1KRASPIK3CACDKN2A
Genes (8): AKT1, CDKN2A, GAPDH, KRAS, PIK3CA, REG3A, REG3G, SAA1

Column: 13568_2023_Article_1657.nxml--Gene_name
Caption: We assessed the gene expression of the genes (Table **3**)  The genes characterizes and their roles assessed in this studySAA1REG3AREG3GAKT1KRASPIK3CACDKN2A
Genes (7): AKT1, CDKN2A, KRAS, PIK3CA, REG3A, REG3G, SAA1
